Paper: PMC10684391
Source: Rummagene, which extracts columns of genes from supplementary tables. Genes are given as human symbols even where the study used another organism, and not in the table's order.

Column: mmc5.xlsx-Table_S5-Table_S5_Primary_antibodies_used_in_western_blots
Caption: Supplemental Table S5
Genes (10): ACTN1, ATG9A, BNIP3, GAPDH, MAP1LC3B, MAPK1, MAPK3, MYH10, MYH7, PINK1

Column: mmc3.xlsx-phosphoproteomics_raw_data-Gene_names
Caption: Supplemental Table S3
Genes (1851): AAK1, AAMDC, ABCA3, ABCC1, ABCF1, ABI1, ABI2, ABL1, ABLIM1, ABLIM2, ABLIM3, ACAA2, ACACB, ACAP2, ACBD5, ACE2, ACIN1, ACLY, ACSS2, ACTN2, ACTR10, ADAM17, ADAM9, ADAMTSL4, ADAR, ADCY5, ADCY6, ADCY9, ADD1, ADD3, ADGRA2, ADH5, ADRB1, ADSS1, AFAP1, AFAP1L1, AFDN, AFF4, AGAP1, AGAP3, AGFG1, AHCTF1, AHNAK, AHNAK2, AIFM1, AIMP1, AJUBA, AK1, AKAP1, AKAP11, AKAP12, AKAP13, AKAP17A, AKAP6, AKAP8L, AKAP9, AKT1, AKT2, AKTIP, ALDOA, ALDOC, ALG3, ALPK3, ALPL, ALS2, AMOTL1, AMOTL2, ANK1, ANK2, ANK3, ANKIB1, ANKLE2, ANKRD1, ANKRD17, ANKRD2, ANKRD28, ANKRD54, ANKS1A, ANP32B, ANTXR1, AP3B1, AP3D1, APBB1IP, APC, API5, APMAP, APOA2, APOB, APOL1, APOO, APOOL, APPL1, ARAP3, ARB2A, ARFGAP1, ARFGAP2, ARFGAP3, ARFGEF1, ARFGEF2, ARFGEF3, ARGLU1, ARHGAP1, ARHGAP10, ARHGAP12, ARHGAP17, ARHGAP21, ARHGAP23, ARHGAP29, ARHGAP31, ARHGAP35, ARHGAP5, ARHGAP6, ARHGEF1, ARHGEF10, ARHGEF11, ARHGEF12, ARHGEF15, ARHGEF17, ARHGEF2, ARHGEF40, ARHGEF6, ARHGEF7, ARID1A, ARK2N, ARL6IP4, ARL6IP5, ARMC10, ARMCX3, ARPP19, ARRB1, ARVCF, ASAP1, ASAP3, ASMTL, ATAD1, ATAD3A, ATG16L1, ATG9A, ATL3, ATP13A3, ATP1A1, ATP1A2, ATP1A3, ATP2A2, ATP2B1, ATP2B4, ATP5F1A, ATP5F1B, ATP5IF1, ATP5ME, ATP5PB, ATP5PO, ATP8A1, ATRX, ATXN1, ATXN2, ATXN2L, B3GNT7, BABAM1, BAD, BAG2, BAG3, BAG4, BANF1, BASP1, BAZ1B, BBX, BCAM, BCKDHA, BCKDK, BCL2L13, BCLAF1, BCLAF3, BICD2, BIN1, BIN2, BIRC6, BLOC1S3, BLTP1, BMP2K, BNIP2, BNIP3, BNIP3L, BORCS6, BPTF, BRAF, BRAP, BRD3, BRD4, BRD7, BRD9, BSG, BUD13, C10orf71, C11orf96, C1orf198, C1orf21, C1orf226, C1orf35, C1orf53, C2CD2, C2CD5, C5AR1, C9orf78, CABLES2, CACNA1C, CACNB2, CAD, CADPS, CALD1, CALU, CAMK2A, CAMK2B, CAMK2D, CAMK2G, CAMSAP1, CANX, CAP1, CAP2, CAPZA2, CAPZB, CARHSP1, CASC3, CASK, CASKIN1, CASKIN2, CASQ2, CAST, CASZ1, CAV1, CAV2, CAVIN1, CAVIN2, CAVIN3, CAVIN4, CBX1, CBX3, CBY1, CBY2, CCDC124, CCDC141, CCDC6, CCDC8, CCDC85A, CCDC85C, CCDC88A, CCDC9, CCDC9B, CCM2, CCNK, CCNT2, CCNY, CCNYL1, CCPG1, CCS, CCT2, CD274, CD276, CD2AP, CD2BP2, CD34, CD44, CD99, CDC37L1, CDC42BPA, CDC42BPB, CDC42EP1, CDC42EP3, CDC42EP4, CDH13, CDH2, CDK12, CDK13, CDK16, CDK17, CDK18, CDK7, CDK9, CDKN2AIP, CDS2, CDV3, CENPA, CEP128, CEP170, CEP350, CERT1, CETN2, CFI, CFL1, CFL2, CGNL1, CHAMP1, CHCHD3, CHCHD6, CHD4, CHD8, CHGB, CHMP2A, CHMP2B, CHMP5, CHMP7, CHRM2, CIC, CIRBP, CKB, CKM, CKMT2, CLASP1, CLASP2, CLDN5, CLDND1, CLEC16A, CLGN, CLIC6, CLINT1, CLIP1, CLIP2, CLIP4, CLN6, CLNS1A, CLTC, CLU, CLUH, CMC2, CMTM4, CMYA5, CNKSR3, CNOT12, CNOT3, COBL, COBLL1, COG5, COL14A1, COL4A2, COL4A6, COL6A1, COL6A3, COPB2, COPRS, CORO6, COX4I1, COX5B, COX7C, COXFA4, CPEB4, CPNE3, CPSF1, CPSF7, CREB1, CRIP2, CRK, CRKL, CROCC, CRTC2, CRYAB, CSDC2, CSNK1D, CSNK1E, CSRP1, CSRP3, CSTF3, CTF1, CTIF, CTNNA1, CTNNA3, CTNNB1, CTNND1, CTNND2, CTPS1, CTPS2, CTTN, CTTNBP2NL, CUL4A, CUX1, CWC22, CWF19L2, CXADR, CYB5B, CYB5R1, CYB5R3, CYBA, CYBRD1, CYC1, CYCS, CYLD, DAAM2, DAB2IP, DACT3, DAG1, DAP, DAPK2, DBI, DBN1, DBNL, DBT, DCAF5, DCAF6, DCAF8, DCLK2, DCP1A, DCP1B, DCPS, DCTN2, DDA1, DDB2, DDX10, DDX17, DDX23, DDX24, DDX28, DDX51, DDX54, DEF8, DEK, DENND1A, DENND2B, DENND4B, DENND4C, DENND5A, DENND5B, DENR, DES, DGAT1, DGKZ, DHCR7, DHX29, DHX34, DIDO1, DIP2B, DIP2C, DIS3L2, DKC1, DLAT, DLC1, DLD, DLG4, DLGAP4, DMD, DMPK, DMTN, DMXL1, DNAJB11, DNAJB2, DNAJB6, DNAJC1, DNAJC16, DNAJC5, DNAJC6, DNM1, DNM1L, DNPH1, DNTTIP1, DOCK1, DOCK7, DOCK9, DOK3, DOK7, DPF2, DPF3, DPM1, DPYSL2, DPYSL3, DSC2, DSG2, DSP, DST, DSTN, DTD1, DTNA, DTNB, DTNBP1, DTX3L, DUSP28, DVL3, DYNC1H1, DYNC1I1, DYNC1I2, DYNC1LI1, EBAG9, EBF3, ECHDC1, ECHDC3, EDC3, EDC4, EEF1B2, EEF1D, EEF2, EEPD1, EFNB1, EFR3A, EFR3B, EGFR, EHBP1, EHBP1L1, EHD2, EIF2A, EIF2B5, EIF2S2, EIF3B, EIF3G, EIF4B, EIF4EBP1, EIF4EBP2, EIF4ENIF1, EIF4G1, EIF4G2, EIF4G3, EIF5B, ELF1, ELK3, EMC4, EMD, EMILIN3, EML1, EML3, ENAH, ENO1, ENSA, ENTREP1, EP300, EPB41, EPB41L1, EPB41L2, EPB41L3, EPB41L4A, EPB41L4B, EPN1, EPN2, EPRS1, EPS15, EPS15L1, EPS8L2, ERBB3, ERC1, ERMP1, ESYT1, ESYT2, ETFA, EVL, EXD1, EXOC1, EXOC7, EYA1, EYA4, EZR, F11R, FABP3, FAM110B, FAM117A, FAM169A, FAM234A, FAM241B, FAM50A, FAM53C, FAN1, FARP1, FARSA, FBL, FBLN1, FBLN2, FBN1, FBXL20, FBXO16, FBXO42, FCER1G, FCHO2, FERMT2, FGA, FGD1, FGF12, FHIT, FHL1, FHL2, FHOD3, FILIP1, FILIP1L, FIP1L1, FITM2, FKBP15, FKBP3, FKBP8, FLCN, FLII, FLNA, FLNB, FLNC, FMNL1, FN1, FNBP1L, FNBP4, FNDC3B, FOXK1, FRMD3, FRMD4A, FRMD5, FRMD8, FRY, FRYL, FSD2, FTH1, FUBP1, FUNDC1, FUNDC2, FXR1, FXR2, FXYD1, FYN, FYTTD1, G3BP1, G3BP2, GAB1, GAB2, GAPDH, GAPVD1, GAS2, GAS7, GATD3, GBF1, GCNA, GDAP1, GEMIN5, GFPT1, GIGYF1, GIGYF2, GIT1, GJA1, GJA3, GJA5, GLYR1, GNAS, GNL1, GOLGA3, GOLGA4, GOPC, GOT2, GPATCH8, GPI, GPN1, GPR155, GPRC5C, GPRIN3, GPS1, GPSM1, GRIN1, GRIP2, GRK2, GSK3A, GSK3B, GSS, GTF2F1, GTF2F2, GTF2I, GTF3C2, GYS1, H1-0, H1-10, H1-2, H1-4, H1-5, H4C1, HABP4, HACD3, HADHA, HARS2, HBA1, HBB, HBP1, HCFC1, HCN4, HDAC2, HDAC7, HDGF, HDGFL2, HDLBP, HECTD1, HECW2, HERC1, HIC1, HIGD1A, HIPK3, HIRIP3, HK1, HLA-A, HLCS, HMG20A, HMGA1, HMGN3, HNRNPA0, HNRNPA1, HNRNPA3, HNRNPC, HNRNPD, HNRNPDL, HNRNPK, HNRNPL, HNRNPM, HNRNPU, HOMER3, HP1BP3, HRC, HS1BP3, HS6ST3, HSD17B4, HSF1, HSP90AA1, HSPA12B, HSPA5, HSPB1, HSPB3, HSPB6, HSPB8, HSPG2, HSPH1, HTATSF1, HTT, HUWE1, HYCC1, IDH2, IFI16, IFT74, IGF2BP2, IGF2R, IGFBP5, IKBKG, ILF3, IMMT, IMPA1, INF2, ING5, INPP5J, INTS12, INTS3, IQGAP2, IQSEC1, IRAG1, IRF2BP1, IRF2BP2, IRF2BPL, IRS1, IRS2, ISOC1, ITGA5, ITIH2, ITPR3, ITPRID2, ITSN2, IVNS1ABP, IWS1, JCAD, JPH1, JPH2, JPT1, JUP, KALRN, KANK1, KANK2, KANK3, KANSL3, KAT7, KBTBD11, KCNH2, KCNJ8, KCTD12, KDM3B, KGD4, KHDRBS1, KIAA1143, KIAA1191, KIAA1217, KIAA1671, KIDINS220, KIF13A, KIF1C, KIF21A, KIF5B, KLC1, KLC2, KLC4, KLHL22, KLHL31, KMT2D, KNG1, KPNA3, KPNA4, KRI1, KTN1, LAMA4, LAMTOR1, LARP1, LARP1B, LARP4, LARP4B, LARP7, LASP1, LATS2, LBH, LBR, LCP1, LDB3, LEMD2, LENG1, LEO1, LGALS3BP, LIMA1, LIMCH1, LIMD1, LIPE, LMBRD2, LMCD1, LMNA, LMNB2, LMO7, LMOD1, LMOD2, LNPEP, LPIN1, LPP, LRPAP1, LRRC1, LRRC10, LRRC8A, LRRFIP1, LRRFIP2, LRRK1, LSM14A, LSP1, LTBP1, LTBP2, LUZP1, LYAR, LYSMD3, LZTS1, LZTS2, MACF1, MACO1, MACROH2A1, MADD, MAGED2, MAOA, MAOB, MAP1A, MAP1B, MAP1S, MAP2, MAP2K2, MAP2K4, MAP3K5, MAP4, MAP4K2, MAP4K4, MAP4K5, MAP7D1, MAP7D3, MAPK1, MAPK14, MAPK3, MAPK8IP3, MAPKAP1, MAPRE1, MAPRE2, MAPRE3, MAPT, MARCKS, MARCKSL1, MARK1, MARK2, MARK3, MAST2, MAST4, MATR3, MAVS, MB, MBLAC1, MBOAT2, MBP, MCAM, MCC, MCCC1, MCF2L, MCM2, MCRIP2, MDC1, MDH1, MDH2, MDP1, MECP2, MED1, MEF2A, MEF2D, MEPCE, MFAP1, MFF, MGA, MGMT, MGST3, MIA2, MIB2, MICAL2, MICAL3, MICALL1, MID1, MIDEAS, MIEF1, MIGA2, MINDY1, MINK1, MLF1, MLF2, MLIP, MLLT1, MMGT1, MMRN2, MON1A, MPDZ, MPRIP, MPST, MPZ, MRC2, MRPL20, MRPL34, MRPS22, MTCH1, MTDH, MTFR1L, MTMR3, MTMR6, MTOR, MTRES1, MTSS2, MTUS1, MTUS2, MUL1, MVB12B, MVD, MXRA7, MYBPC3, MYCBP2, MYCT1, MYEF2, MYH10, MYH11, MYH14, MYH3, MYH7, MYH9, MYL12A, MYL2, MYL3, MYL7, MYLK, MYLK3, MYO18A, MYO18B, MYO9B, MYOM1, MYOM2, MYOM3, MYOT, MYOZ2, MYPN, N4BP1, NAA10, NACA, NAGK, NAMPT, NAP1L4, NAV1, NAV2, NBAS, NBN, NCAM1, NCAPG2, NCBP1, NCBP3, NCK1, NCKIPSD, NCOA5, NCOR1, NCOR2, NDE1, NDRG1, NDRG2, NDUFA13, NDUFB5, NDUFB7, NDUFS5, NDUFV3, NEBL, NECAP2, NEDD1, NEFM, NEK1, NEK7, NEK9, NELFE, NEMF, NES, NEXN, NF1, NFATC1, NFIA, NFIB, NFIC, NFIX, NGFR, NHERF2, NHSL1, NIBAN1, NIBAN2, NID1, NID2, NIFK, NIPBL, NKTR, NMNAT1, NMT1, NNT, NOL3, NOLC1, NOP2, NOP56, NOP58, NPAS2, NPM1, NR3C1, NR5A2, NRAP, NRBP1, NRBP2, NRDC, NSFL1C, NSUN2, NUCB1, NUCKS1, NUCLEOLIN, NUDT12, NUDT7, NUFIP2, NUMA1, NUMB, NUP107, NUP155, NUP214, NUP98, OBSCN, OBSL1, OCIAD1, OGDH, OGFR, OPTN, OSBP, OSBPL11, OSBPL3, OSBPL6, OSTM1, OTOG, OTUD4, OXNAD1, OXSR1, P2RY14, PABIR1, PACS1, PACS2, PACSIN1, PACSIN3, PAGR1, PAK2, PALLD, PALM2AKAP2, PALM3, PALMD, PANK2, PANK4, PAQR9, PARD3, PARD3B, PARN, PARVA, PARVB, PATL1, PBDC1, PBRM1, PBXIP1, PCBP1, PCBP2, PCDH7, PCM1, PCNP, PCSK9, PCYT1A, PCYT2, PDAP1, PDCD4, PDCD5, PDCL, PDE1C, PDE3A, PDE4D, PDE8A, PDHA1, PDLIM1, PDLIM2, PDLIM3, PDLIM4, PDLIM5, PDLIM7, PDS5B, PDZD2, PDZRN3, PEA15, PEAK1, PEAR1, PEBP1, PECAM1, PELP1, PERM1, PEX1, PEX16, PEX19, PFDN4, PFKFB2, PFKM, PFKP, PGK1, PGM1, PGM2, PGM2L1, PGM5, PGRMC1, PGRMC2, PHACTR2, PHACTR4, PHB1, PHB2, PHETA1, PHF2, PHF8, PHIP, PHKA1, PHKA2, PHKB, PHLDB1, PHLDB2, PHRF1, PI4K2A, PI4KA, PI4KB, PIAS1, PICALM, PIEZO1, PIK3C2A, PIKFYVE, PIP4P2, PJA2, PKD2, PKM, PKN2, PKP2, PKP4, PLA2G4C, PLCB3, PLCD3, PLCG1, PLCL1, PLCL2, PLD1, PLEC, PLEKHA1, PLEKHA2, PLEKHA5, PLEKHA6, PLEKHA7, PLEKHF1, PLEKHF2, PLIN1, PLIN4, PLIN5, PLN, PLPP7, PLXDC2, PLXNB1, PLXNB2, PML, PMPCB, PNISR, PNKP, PNN, PNPLA2, PNPLA6, PNPLA7, POGZ, POLE4, POLR2A, POLR3C, PON1, POPDC1, POPDC2, PPA2, PPFIBP1, PPFIBP2, PPHLN1, PPIB, PPIG, PPIL4, PPM1J, PPME1, PPP1CB, PPP1R11, PPP1R12A, PPP1R12B, PPP1R12C, PPP1R13L, PPP1R14A, PPP1R14C, PPP1R1A, PPP1R1C, PPP1R3A, PPP1R3D, PPP1R3G, PPP1R7, PPP1R9B, PPP2R5A, PPP2R5C, PPP2R5D, PPP2R5E, PPP3CA, PPP3CB, PPP3CC, PPP4R1, PPP4R3A, PPP6R2, PPP6R3, PRCC, PRDX2, PRKAA1, PRKAA2, PRKAB1, PRKAB2, PRKACA, PRKAG2, PRKAR1A, PRKAR2A, PRKAR2B, PRKCA, PRKCD, PRKD1, PRKG1, PRKRA, PROB1, PROX1, PRP4K, PRPF3, PRPF38B, PRPSAP1, PRPSAP2, PRR14, PRRC2A, PRRC2B, PRRC2C, PSD3, PSEN2, PSIP1, PSMA3, PSMA5, PSMB6, PSMD1, PSMD11, PSMD2, PSMD4, PTDSS1, PTDSS2, PTGES2, PTGES3, PTMA, PTPN1, PTPN11, PTPN12, PTPN14, PTPN21, PTPRA, PTPRC, PTPRM, PUM1, PUM2, PURB, PVR, PWWP2A, PXK, PXN, PYGB, PYGM, QSOX1, R3HDM2, RAB11FIP5, RAB12, RAB22A, RAB2B, RAB3GAP1, RAB6A, RAB7A, RABEP1, RABGAP1, RABGEF1, RAD23A, RAD23B, RAF1, RALBP1, RALGAPA1, RALGAPB, RALGPS1, RALY, RANBP2, RAP1GAP, RAP1GAP2, RAPGEF1, RAPGEF2, RAPH1, RASIP1, RAVER1, RB1CC1, RBBP6, RBL2, RBM10, RBM12, RBM12B, RBM14, RBM15, RBM15B, RBM17, RBM20, RBM25, RBM26, RBM27, RBM33, RBM39, RBM4, RBM6, RBM7, RBM8A, RBMX, RBMX2, RBMXL1, RBSN, RCC1, RCSD1, REEP1, REEP2, RELCH, REPS1, RERE, RERG, REXO1, RFTN1, RGCC, RGL2, RGS3, RHBDF1, RILP, RIN2, RING1, RMDN2, RMDN3, RNF123, RNF126, RNF20, RNF216, RNF25, RNF31, RNH1, RNPEP, RNPS1, RPL10A, RPL34, RPRD1B, RPRD2, RPS2, RPS27, RPS28, RPS3, RPS6, RPS6KA3, RPS6KA4, RPTOR, RRAD, RRAGC, RRAS2, RRP12, RSF1, RSL1D1, RSRC2, RTKN, RTN4, RUSC2, RYR2, S100A13, S1PR1, SAFB, SAFB2, SAMD4A, SASH1, SCAF1, SCAF11, SCAF8, SCAMP2, SCAMP3, SCARF1, SCARF2, SCFD1, SCLT1, SCN5A, SCN7A, SCRIB, SCYL2, SDC2, SEC16A, SEC22B, SEC31A, SEC61B, SEC62, SENP7, SERBP1, SERINC1, SERPINC1, SET, SETD3, SETMAR, SF1, SF3A1, SF3B1, SF3B2, SGCA, SGCB, SGCD, SGK3, SGPP1, SGTA, SH2B3, SH2D3C, SH3BP5L, SH3GL1, SH3KBP1, SH3PXD2A, SH3RF2, SHANK3, SHC1, SHROOM3, SHROOM4, SIDT2, SIK2, SIK3, SIPA1, SIPA1L2, SIRT6, SKIC2, SKP1, SLAIN2, SLAMF6, SLC12A2, SLC12A4, SLC12A7, SLC15A3, SLC16A1, SLC16A2, SLC16A7, SLC1A3, SLC20A2, SLC25A11, SLC25A12, SLC25A4, SLC25A46, SLC25A5, SLC2A13, SLC2A4, SLC33A1, SLC35F6, SLC38A1, SLC38A10, SLC4A1, SLC4A3, SLC4A4, SLC4A7, SLC66A2, SLC7A2, SLC7A6OS, SLC8A1, SLC9A1, SLCO2B1, SLK, SLTM, SLU7, SMARCC2, SMC3, SMG9, SMIM29, SMPX, SMTN, SMTNL2, SNAP23, SND1, SNIP1, SNRNP70, SNTA1, SNTB1, SNTB2, SNW1, SNX1, SNX14, SNX17, SNX33, SOD3, SON, SORBS1, SORBS2, SORBS3, SORT1, SOS1, SP100, SP110, SPAG9, SPARCL1, SPATS2L, SPEG, SPG21, SPHKAP, SPIDR, SPP2, SPR, SPTAN1, SPTB, SPTBN1, SQSTM1, SRCIN1, SRF, SRL, SRPK3, SRPRA, SRRM1, SRRM2, SRRM3, SRRM4, SRRT, SRSF1, SRSF10, SRSF11, SRSF2, SRSF4, SRSF6, SRSF9, SSB, SSH1, SSH3, SSPN, SSR3, SSRP1, ST13, STARD10, STARD13, STARD3NL, STAT3, STAU2, STBD1, STIM1, STIP1, STK10, STK11, STK11IP, STK24, STK39, STMN1, STOM, STRIP1, STRIP2, STRN3, STT3B, STUB1, STX12, STX4, STX6, STX7, STXBP5, SUB1, SUCLA2, SUCO, SUGP2, SUGT1, SUMO1, SUN2, SVIL, SYAP1, SYMPK, SYNC, SYNE1, SYNE2, SYNGR2, SYNJ1, SYNM, SYNPO, SYNPO2, SYNPO2L, SYNRG, SZRD1, TAB2, TAB3, TACC2, TADA3, TAF12, TAF15, TAF3, TAGLN, TAGLN2, TALDO1, TANC1, TANK, TAOK1, TAOK3, TBC1D1, TBC1D10B, TBC1D15, TBC1D22A, TBC1D4, TBC1D5, TBC1D9B, TBX5, TBXA2R, TCAP, TCEA1, TCEA3, TCEAL3, TCF20, TCF4, TCOF1, TDRD3, TECRL, TENT5C, TERF1, TEX2, TEX44, TGFB1I1, TGFBI, TGOLN2, TH, THEMIS, THRAP3, THUMPD1, TIMM50, TIMM8A, TIMMDC1, TJAP1, TJP1, TJP2, TLN1, TLN2, TMEM11, TMEM192, TMEM230, TMEM237, TMEM245, TMEM38A, TMEM40, TMEM43, TMF1, TMPO, TMX1, TMX4, TNC, TNFRSF19, TNIK, TNIP1, TNNC1, TNNI1, TNNI3, TNNT2, TNS1, TNS2, TNS3, TOM1, TOM1L2, TOMM20, TOMM22, TOMM34, TOMM70, TOP2B, TOPBP1, TOR1AIP1, TP53BP1, TP53I11, TPCN1, TPD52, TPD52L1, TPD52L2, TPI1, TPM1, TPMT, TPPP, TPR, TRA2A, TRA2B, TRAFD1, TRAK1, TRAPPC10, TRAPPC12, TRDN, TREML4, TRIM2, TRIM25, TRIM28, TRIM3, TRIM47, TRIM55, TRIM56, TRIO, TRIP10, TRIP12, TRPM1, TRPM7, TRPT1, TRRAP, TSC2, TSC22D2, TSLIG2, TSLIG3A, TTC33, TTC7B, TTLL12, TTN, TUBA4A, TUBA8, TXLNA, TXLNB, U2AF2, U2SURP, UBA1, UBAC1, UBAP2L, UBE2J1, UBE2O, UBE4B, UBR4, UBR5, UBXN2B, UCK1, UFD1, UFL1, UGP2, UHRF2, ULK1, UQCRC1, UQCRC2, UQCRH, UQCRQ, USE1, USO1, USP10, USP14, USP2, USP24, USP31, USP39, USP8, UTP14A, UTP18, UTRN, VAMP3, VAPA, VAPB, VASP, VCAN, VCL, VCPIP1, VDAC1, VDAC2, VDAC3, VIM, VIPAS39, VIRMA, VLDLR, VPS13C, VPS13D, VPS26B, VPS4A, VPS4B, VPS50, VTI1B, VTN, WAC, WAPL, WASHC2C, WASL, WBP11, WBP4, WDR1, WDR20, WDR26, WDR37, WDR4, WDR44, WDR47, WDR7, WDR77, WDTC1, WFS1, WIPF3, WIPI2, WNK1, WNK2, WRNIP1, WTIP, WWC3, WWP2, XIRP1, XIRP2, XPC, XPO1, XPR1, XRCC1, XRN2, YAP1, YBX1, YBX3, YIF1A, YRDC, YTHDC1, YWHAE, YWHAG, ZBTB7A, ZC3H11A, ZC3H13, ZC3H14, ZC3H18, ZC3HC1, ZDHHC5, ZFC3H1, ZFR, ZFYVE16, ZFYVE19, ZFYVE26, ZMYM4, ZMYND11, ZNF185, ZNF22, ZNF26, ZNF318, ZNF365, ZNF638, ZNF768, ZNF830, ZNRF2, ZRANB2, ZRSR2, ZSWIM8, ZYX

Column: mmc3.xlsx-quantification-Gene_names
Caption: Supplemental Table S3
Genes (1580): AAK1, AAMDC, ABCA3, ABCC1, ABCF1, ABI1, ABL1, ABLIM1, ABLIM2, ABLIM3, ACAA2, ACAP2, ACBD5, ACE2, ACIN1, ACLY, ACSS2, ACTN2, ACTR10, ADAM17, ADAM9, ADAR, ADCY5, ADCY6, ADCY9, ADD1, ADD3, ADGRA2, ADH5, ADRB1, AFAP1, AFAP1L1, AFDN, AGAP1, AGAP3, AGFG1, AHCTF1, AHNAK, AIFM1, AIMP1, AJUBA, AK1, AKAP1, AKAP11, AKAP12, AKAP13, AKAP17A, AKAP6, AKAP8L, AKAP9, AKT2, ALDOA, ALDOC, ALG3, ALPK3, ALS2, AMOTL1, AMOTL2, ANK1, ANK2, ANK3, ANKIB1, ANKLE2, ANKRD1, ANKRD17, ANKRD2, ANKRD28, ANKRD54, ANKS1A, ANP32B, ANTXR1, AP3B1, AP3D1, API5, APMAP, APOA2, APOB, APOL1, APPL1, ARAP3, ARFGAP1, ARFGAP2, ARFGAP3, ARFGEF1, ARFGEF2, ARFGEF3, ARGLU1, ARHGAP1, ARHGAP10, ARHGAP12, ARHGAP21, ARHGAP23, ARHGAP31, ARHGAP35, ARHGAP5, ARHGEF1, ARHGEF10, ARHGEF11, ARHGEF12, ARHGEF17, ARHGEF2, ARHGEF40, ARHGEF6, ARHGEF7, ARID1A, ARL6IP4, ARL6IP5, ARMC10, ARMCX3, ARPP19, ARVCF, ASAP1, ASAP3, ASMTL, ATAD1, ATAD3A, ATG16L1, ATG9A, ATL3, ATP13A3, ATP1A1, ATP1A2, ATP1A3, ATP2A2, ATP2B1, ATP2B4, ATP5F1A, ATP5F1B, ATP5IF1, ATP5ME, ATP5PB, ATXN2, ATXN2L, BABAM1, BAD, BAG2, BAG3, BAZ1B, BBX, BCAM, BCKDHA, BCKDK, BCL2L13, BCLAF1, BCLAF3, BICD2, BIN2, BIRC6, BLOC1S3, BLTP1, BNIP2, BNIP3, BNIP3L, BPTF, BRAF, BRAP, BRD3, BRD4, BRD7, BRD9, BSG, BUD13, C10orf71, C11orf96, C1orf198, C1orf21, C1orf226, C1orf35, C1orf53, C2CD2, C2CD5, C5AR1, C9orf78, CABLES2, CACNA1C, CACNB2, CAD, CALD1, CALU, CAMK2B, CAMK2D, CAMK2G, CAMSAP1, CANX, CAP1, CAP2, CAPZA2, CAPZB, CARHSP1, CASC3, CASK, CASKIN1, CASKIN2, CASQ2, CAST, CAV1, CAV2, CAVIN1, CAVIN2, CAVIN3, CAVIN4, CBX1, CBX3, CBY2, CCDC124, CCDC141, CCDC6, CCDC8, CCDC85A, CCDC85C, CCDC9, CCDC9B, CCM2, CCNK, CCNY, CCNYL1, CCS, CCT2, CD274, CD276, CD2AP, CD44, CD99, CDC42BPA, CDC42EP1, CDH13, CDK13, CDK16, CDK17, CDK18, CDK7, CDK9, CDS2, CDV3, CENPA, CEP128, CEP170, CEP350, CETN2, CFI, CFL1, CFL2, CGNL1, CHAMP1, CHCHD3, CHCHD6, CHD4, CHGB, CHMP2A, CHMP2B, CHMP7, CHRM2, CIC, CIRBP, CKB, CKM, CKMT2, CLASP1, CLASP2, CLDN5, CLDND1, CLEC16A, CLGN, CLIC6, CLIP1, CLIP2, CLIP4, CLN6, CLNS1A, CLTC, CLU, CLUH, CMC2, CMTM4, CMYA5, CNKSR3, CNOT12, CNOT3, COBL, COBLL1, COG5, COL4A2, COL4A6, COL6A1, COL6A3, COPB2, COX4I1, COX5B, COX7C, COXFA4, CPEB4, CPNE3, CPSF7, CREB1, CRIP2, CROCC, CRTC2, CRYAB, CSDC2, CSNK1E, CSRP1, CSRP3, CSTF3, CTF1, CTIF, CTNNA1, CTNNA3, CTNNB1, CTNND1, CTNND2, CTPS2, CTTN, CTTNBP2NL, CUL4A, CWC22, CWF19L2, CYB5R1, CYB5R3, CYBA, CYC1, CYCS, DAAM2, DAB2IP, DACT3, DAG1, DAP, DAPK2, DBI, DBN1, DBNL, DBT, DCAF5, DCAF6, DCAF8, DCLK2, DCP1A, DCP1B, DCPS, DCTN2, DDA1, DDX10, DDX17, DDX23, DDX24, DDX28, DDX51, DDX54, DEF8, DENND1A, DENND2B, DENND4B, DENND4C, DENND5A, DENND5B, DENR, DES, DGKZ, DHCR7, DIDO1, DIS3L2, DKC1, DLAT, DLD, DLG4, DMD, DMPK, DMTN, DNAJB11, DNAJB2, DNAJB6, DNAJC16, DNAJC5, DNAJC6, DNM1, DNM1L, DNPH1, DNTTIP1, DOCK1, DOCK7, DOCK9, DOK3, DOK7, DPF2, DPM1, DPYSL2, DPYSL3, DSC2, DSG2, DSP, DST, DSTN, DTNA, DTNB, DTX3L, DUSP28, DVL3, DYNC1H1, DYNC1I1, DYNC1I2, DYNC1LI1, EBAG9, EBF3, ECHDC1, ECHDC3, EDC3, EDC4, EEF1D, EEF2, EEPD1, EFR3A, EFR3B, EGFR, EHBP1, EHBP1L1, EHD2, EIF2A, EIF2B5, EIF2S2, EIF3B, EIF4B, EIF4EBP1, EIF4ENIF1, EIF4G1, EIF4G2, EIF4G3, EIF5B, ELK3, EMD, EMILIN3, EML3, ENAH, ENO1, ENSA, ENTREP1, EPB41, EPB41L1, EPB41L2, EPB41L4B, EPN2, EPS15, EPS15L1, EPS8L2, ERBB3, ERC1, ERMP1, ESYT1, ESYT2, EVL, EXD1, EXOC1, EXOC7, EYA1, EYA4, EZR, F11R, FABP3, FAM110B, FAM117A, FAM234A, FAM241B, FAM50A, FAN1, FARP1, FBL, FBLN1, FBLN2, FBN1, FBXL20, FBXO16, FBXO42, FCER1G, FCHO2, FERMT2, FGA, FGD1, FGF12, FHIT, FHL1, FHL2, FHOD3, FILIP1, FIP1L1, FITM2, FKBP15, FKBP3, FKBP8, FLCN, FLII, FLNA, FLNB, FLNC, FMNL1, FN1, FNBP1L, FNDC3B, FOXK1, FRMD3, FRMD4A, FRMD5, FRMD8, FRY, FTH1, FUBP1, FUNDC2, FXR1, FXR2, FXYD1, FYN, FYTTD1, G3BP1, GAB1, GAB2, GAPDH, GAPVD1, GATD3, GBF1, GCNA, GDAP1, GEMIN5, GFPT1, GIGYF1, GIGYF2, GIT1, GJA1, GJA3, GLYR1, GNAS, GNL1, GOLGA3, GOLGA4, GOPC, GOT2, GPATCH8, GPI, GPN1, GPR155, GPRC5C, GPRIN3, GPS1, GPSM1, GRIN1, GRIP2, GRK2, GSK3B, GSS, GTF2F1, GTF2F2, GTF2I, GYS1, H1-10, H1-2, H4C1, HABP4, HACD3, HADHA, HARS2, HBA1, HBB, HBP1, HCFC1, HCN4, HDAC2, HDAC7, HDGF, HDGFL2, HDLBP, HECTD1, HECW2, HERC1, HIC1, HIPK3, HIRIP3, HK1, HLA-A, HLCS, HMGA1, HMGN3, HNRNPA0, HNRNPA1, HNRNPA3, HNRNPC, HNRNPD, HNRNPDL, HNRNPK, HNRNPL, HNRNPM, HNRNPU, HOMER3, HP1BP3, HRC, HS1BP3, HS6ST3, HSF1, HSP90AA1, HSPA12B, HSPA5, HSPB1, HSPB3, HSPB6, HSPB8, HSPG2, HSPH1, HTATSF1, HTT, HUWE1, HYCC1, IDH2, IFI16, IFT74, IGF2R, IGFBP5, IKBKG, ILF3, IMMT, INTS12, IQGAP2, IQSEC1, IRAG1, IRF2BP1, IRF2BP2, IRF2BPL, IRS2, ITIH2, ITPR3, ITPRID2, ITSN2, IVNS1ABP, IWS1, JCAD, JPH1, JPH2, JPT1, JUP, KALRN, KANK1, KANK2, KANK3, KANSL3, KBTBD11, KCNJ8, KCTD12, KDM3B, KGD4, KHDRBS1, KIAA1143, KIAA1217, KIAA1671, KIDINS220, KIF13A, KIF1C, KIF21A, KIF5B, KLC1, KLC2, KLC4, KLHL22, KLHL31, KMT2D, KNG1, KPNA3, KPNA4, KRI1, LARP1, LARP1B, LARP4, LARP4B, LARP7, LASP1, LATS2, LBH, LCP1, LDB3, LEMD2, LENG1, LEO1, LGALS3BP, LIMA1, LIMCH1, LIMD1, LIPE, LMBRD2, LMCD1, LMNA, LMNB2, LMO7, LMOD1, LMOD2, LNPEP, LPIN1, LPP, LRPAP1, LRRC1, LRRC10, LRRC8A, LRRFIP1, LRRFIP2, LSM14A, LSP1, LTBP2, LUZP1, LYAR, LZTS1, LZTS2, MACF1, MAOA, MAOB, MAP1A, MAP1B, MAP1S, MAP2, MAP2K2, MAP2K4, MAP3K5, MAP4, MAP4K4, MAP4K5, MAP7D1, MAP7D3, MAPK1, MAPK14, MAPK3, MAPK8IP3, MAPRE2, MAPT, MARCKS, MARCKSL1, MARK1, MARK2, MARK3, MAST2, MAST4, MATR3, MAVS, MB, MBLAC1, MBOAT2, MBP, MCAM, MCC, MCCC1, MCF2L, MCM2, MDH1, MDH2, MECP2, MED1, MEF2A, MEF2D, MEPCE, MFAP1, MFF, MGA, MGMT, MGST3, MIB2, MICAL3, MICALL1, MID1, MIDEAS, MIEF1, MIGA2, MINDY1, MLF1, MLF2, MLIP, MON1A, MPDZ, MPST, MPZ, MRC2, MRPL20, MRPS22, MTCH1, MTDH, MTFR1L, MTMR3, MTMR6, MTOR, MTRES1, MTSS2, MTUS1, MTUS2, MUL1, MVB12B, MVD, MXRA7, MYBPC3, MYCBP2, MYCT1, MYEF2, MYH10, MYH11, MYH14, MYH3, MYH7, MYH9, MYL12A, MYL2, MYL3, MYLK3, MYO18A, MYO18B, MYO9B, MYOM1, MYOM2, MYOM3, MYOZ2, MYPN, N4BP1, NAA10, NACA, NAGK, NAMPT, NAP1L4, NAV1, NBN, NCAM1, NCAPG2, NCBP1, NCBP3, NCK1, NCKIPSD, NCOA5, NCOR1, NCOR2, NDRG1, NDRG2, NDUFA13, NDUFB5, NDUFB7, NDUFS5, NDUFV3, NEBL, NEDD1, NEFM, NEK7, NELFE, NEMF, NES, NEXN, NF1, NFATC1, NFIA, NFIB, NFIC, NFIX, NGFR, NHERF2, NHSL1, NIBAN1, NIBAN2, NID1, NIFK, NIPBL, NKTR, NMNAT1, NMT1, NNT, NOLC1, NOP2, NOP56, NOP58, NPM1, NR3C1, NR5A2, NRAP, NRBP1, NRBP2, NRDC, NSFL1C, NSUN2, NUCB1, NUCKS1, NUCLEOLIN, NUDT12, NUDT7, NUMA1, NUMB, NUP155, NUP98, OBSCN, OBSL1, OCIAD1, OGDH, OGFR, OPTN, OSBP, OSBPL11, OSBPL3, OSBPL6, OSTM1, OTOG, OXNAD1, OXSR1, P2RY14, PABIR1, PACS1, PACS2, PACSIN3, PAGR1, PAK2, PALLD, PALM2AKAP2, PALM3, PALMD, PANK4, PARN, PARVA, PARVB, PATL1, PBDC1, PBXIP1, PCBP2, PCDH7, PCM1, PCNP, PCSK9, PCYT1A, PCYT2, PDAP1, PDCD4, PDCD5, PDCL, PDE1C, PDE3A, PDE4D, PDE8A, PDHA1, PDLIM1, PDLIM2, PDLIM3, PDLIM4, PDLIM5, PDLIM7, PDS5B, PDZD2, PDZRN3, PEA15, PEAK1, PEAR1, PEBP1, PECAM1, PERM1, PEX16, PEX19, PFKFB2, PFKM, PFKP, PGK1, PGM1, PGM2, PGM2L1, PGM5, PGRMC1, PGRMC2, PHACTR2, PHB1, PHB2, PHETA1, PHF2, PHIP, PHKA1, PHKA2, PHKB, PHLDB1, PHLDB2, PHRF1, PI4K2A, PI4KA, PI4KB, PIAS1, PICALM, PIEZO1, PIK3C2A, PIKFYVE, PJA2, PKD2, PKM, PKN2, PKP2, PKP4, PLCB3, PLCD3, PLCG1, PLCL1, PLCL2, PLD1, PLEC, PLEKHA1, PLEKHA2, PLEKHA5, PLEKHA6, PLEKHA7, PLEKHF1, PLEKHF2, PLIN1, PLIN4, PLIN5, PLN, PLPP7, PLXDC2, PLXNB2, PML, PNISR, PNKP, PNN, PNPLA2, PNPLA6, PNPLA7, POGZ, POLE4, POLR3C, PON1, POPDC1, POPDC2, PPFIBP1, PPHLN1, PPIB, PPIG, PPIL4, PPM1J, PPP1CB, PPP1R11, PPP1R12A, PPP1R12B, PPP1R12C, PPP1R13L, PPP1R14A, PPP1R14C, PPP1R1A, PPP1R1C, PPP1R3A, PPP1R3D, PPP1R3G, PPP1R7, PPP1R9B, PPP2R5A, PPP2R5C, PPP2R5D, PPP2R5E, PPP3CA, PPP3CB, PPP3CC, PPP4R3A, PPP6R3, PRCC, PRDX2, PRKAA1, PRKAA2, PRKAB1, PRKAB2, PRKACA, PRKAG2, PRKAR1A, PRKAR2A, PRKAR2B, PRKCA, PRKCD, PRKD1, PRKRA, PROB1, PROX1, PRP4K, PRPF3, PRPF38B, PRPSAP1, PRPSAP2, PRR14, PRRC2A, PRRC2B, PSD3, PSEN2, PSIP1, PSMA3, PSMB6, PSMD11, PSMD2, PSMD4, PTDSS1, PTDSS2, PTGES2, PTGES3, PTMA, PTPN1, PTPN11, PTPN12, PTPN21, PTPRA, PTPRC, PUM1, PUM2, PURB, PVR, PWWP2A, PXK, PXN, PYGB, PYGM, QSOX1, R3HDM2, RAB11FIP5, RAB12, RAB22A, RAB2B, RAB7A, RABEP1, RABGAP1, RABGEF1, RAD23A, RAD23B, RAF1, RALBP1, RALGAPA1, RALGAPB, RALY, RANBP2, RAP1GAP, RAP1GAP2, RAPGEF1, RAPGEF2, RAPH1, RASIP1, RAVER1, RB1CC1, RBBP6, RBL2, RBM10, RBM12, RBM12B, RBM14, RBM15, RBM15B, RBM17, RBM20, RBM25, RBM26, RBM27, RBM33, RBM39, RBM4, RBM6, RBM7, RBM8A, RBMX, RBMXL1, RCC1, RCSD1, REEP2, RELCH, REPS1, RERE, REXO1, RFTN1, RGCC, RGS3, RHBDF1, RIN2, RING1, RMDN2, RMDN3, RNF126, RNF20, RNF216, RNF25, RNF31, RNH1, RNPEP, RNPS1, RPL10A, RPL34, RPS2, RPS27, RPS3, RPS6, RPS6KA3, RPS6KA4, RPTOR, RRAD, RRAS2, RRP12, RSF1, RSL1D1, RSRC2, RTKN, RTN4, RYR2, S100A13, S1PR1, SAFB, SAFB2, SAMD4A, SASH1, SCAF1, SCAF11, SCAF8, SCAMP2, SCAMP3, SCARF1, SCARF2, SCLT1, SCN5A, SCN7A, SCRIB, SCYL2, SDC2, SEC16A, SEC22B, SEC31A, SEC62, SENP7, SERBP1, SERINC1, SERPINC1, SET, SETD3, SETMAR, SF1, SF3A1, SF3B1, SGCA, SGCB, SGCD, SGK3, SGPP1, SGTA, SH2B3, SH3BP5L, SH3GL1, SH3KBP1, SH3PXD2A, SH3RF2, SHANK3, SHC1, SHROOM3, SHROOM4, SIDT2, SIK3, SIPA1, SIPA1L2, SKIC2, SKP1, SLAIN2, SLAMF6, SLC12A4, SLC12A7, SLC15A3, SLC16A1, SLC16A2, SLC16A7, SLC1A3, SLC20A2, SLC25A11, SLC25A12, SLC25A4, SLC25A5, SLC2A13, SLC2A4, SLC38A1, SLC38A10, SLC4A3, SLC4A4, SLC4A7, SLC66A2, SLC7A2, SLC7A6OS, SLC8A1, SLC9A1, SLCO2B1, SLK, SLTM, SLU7, SMARCC2, SMC3, SMG9, SMPX, SMTN, SMTNL2, SNAP23, SND1, SNIP1, SNRNP70, SNTA1, SNTB1, SNTB2, SNW1, SNX1, SNX14, SNX17, SNX33, SOD3, SON, SORBS1, SORBS2, SORBS3, SORT1, SP100, SPAG9, SPARCL1, SPATS2L, SPEG, SPG21, SPHKAP, SPIDR, SPP2, SPR, SPTAN1, SPTB, SPTBN1, SQSTM1, SRCIN1, SRF, SRL, SRPK3, SRRM1, SRRM2, SRRM4, SRRT, SRSF1, SRSF10, SRSF11, SRSF2, SRSF4, SRSF6, SRSF9, SSB, SSH3, SSPN, SSR3, STARD10, STARD13, STARD3NL, STAU2, STBD1, STIM1, STIP1, STK10, STK11, STK11IP, STK24, STK39, STMN1, STOM, STRIP1, STRIP2, STRN3, STT3B, STUB1, STX12, STX4, STX6, STXBP5, SUB1, SUCLA2, SUCO, SUGP2, SUGT1, SUMO1, SVIL, SYAP1, SYMPK, SYNC, SYNE1, SYNE2, SYNGR2, SYNJ1, SYNM, SYNPO, SYNPO2, SYNPO2L, SYNRG, SZRD1, TAB2, TACC2, TADA3, TAF12, TAF15, TAF3, TAGLN, TAGLN2, TALDO1, TANC1, TAOK1, TAOK3, TBC1D1, TBC1D10B, TBC1D4, TBC1D5, TBC1D9B, TBXA2R, TCAP, TCEA1, TCEAL3, TCF20, TCOF1, TDRD3, TECRL, TENT5C, TERF1, TEX2, TEX44, TGFB1I1, TGFBI, TGOLN2, TH, THRAP3, THUMPD1, TIMM50, TIMM8A, TIMMDC1, TJAP1, TJP1, TJP2, TLN1, TLN2, TMEM11, TMEM230, TMEM237, TMEM245, TMEM38A, TMEM40, TMF1, TMPO, TMX1, TMX4, TNC, TNFRSF19, TNIK, TNIP1, TNNC1, TNNI1, TNNI3, TNNT2, TNS1, TNS2, TNS3, TOM1, TOM1L2, TOMM20, TOMM22, TOMM34, TOMM70, TOPBP1, TOR1AIP1, TP53BP1, TP53I11, TPCN1, TPD52, TPD52L1, TPD52L2, TPI1, TPM1, TPPP, TPR, TRA2A, TRA2B, TRAFD1, TRAPPC12, TRDN, TREML4, TRIM25, TRIM28, TRIM3, TRIM47, TRIM55, TRIM56, TRIP10, TRIP12, TRRAP, TSC2, TSLIG3A, TTC33, TTN, TUBA4A, TUBA8, TXLNA, TXLNB, U2AF2, U2SURP, UBA1, UBAC1, UBAP2L, UBE2J1, UBE2O, UBR4, UBR5, UFD1, UFL1, UGP2, UHRF2, ULK1, UQCRC1, UQCRC2, USE1, USO1, USP10, USP14, USP2, USP24, USP31, USP39, USP8, UTP18, VAMP3, VAPA, VAPB, VASP, VCAN, VCL, VCPIP1, VDAC1, VDAC2, VDAC3, VIM, VIPAS39, VIRMA, VPS13C, VPS13D, VPS4A, VPS4B, VPS50, VTI1B, VTN, WAC, WAPL, WASHC2C, WASL, WBP4, WDR1, WDR20, WDR26, WDR37, WDR4, WDR44, WDR47, WDR77, WDTC1, WFS1, WIPF3, WIPI2, WNK1, WNK2, WRNIP1, WTIP, WWP2, XIRP1, XIRP2, XPO1, XPR1, XRCC1, XRN2, YAP1, YBX1, YBX3, YIF1A, YRDC, YTHDC1, YWHAE, YWHAG, ZBTB7A, ZC3H11A, ZC3H13, ZC3H14, ZC3H18, ZC3HC1, ZDHHC5, ZFR, ZFYVE16, ZFYVE19, ZFYVE26, ZNF22, ZNF26, ZNF318, ZNF365, ZNF638, ZNF830, ZNRF2, ZRANB2, ZRSR2, ZSWIM8, ZYX
